Paper: PMC12868254
Source: Rummagene, which extracts columns of genes from supplementary tables. Genes are given as human symbols even where the study used another organism, and not in the table's order.

Column: fphar-16-1703562.nxml-TABLE_1-Gene; fphar-16-1703562.nxml-TABLE_2-Gene
Genes (11): SIRT1 EP300 HMOX1 SERPINE1 JUN PTGS1 ICAM1 MMP3 WNT5A ESR1 CHUK

Column: Table1.docx-0-ACACB
Genes (5): ALOX12 AURKB ADAM17 ADRA2A ALOX15

Column: Table1.docx-0-CA12
Genes (5): DUT CHRM1 EIF2AK3 DHFR CA2

Column: Table1.docx-0-EP300
Genes (5): HTR1D F3 JUN F2 HMOX1

Column: Table1.docx-0-MMP13
Genes (5): NAMPT PRKCQ SERPINE1 PTGS1 SCNN1A

Column: Table1.docx-0-SPHK1
Genes (5): ESR1 CHUK ICAM1 TYMS TOP1

Column: Table1.docx-0-SHBG
Genes (5): RAB5A MMP3 CLK1 EPHA2 BST1

Column: Table1.docx-0-DAPK1
Genes (5): PIM1 SIRT1 SOST BTK SIRT5

Column: Table2.docx-0-Unnamed_0
Genes (10): PTGS1 SIRT1 SERPINE1 CHUK ICAM1 EP300 ESR1 JUN WNT5A HMOX1
